Paper: PMC11045923
Gene lists read by software from the paper's tables and supplementary files (Rummagene). Names were converted to human gene symbols, whatever the organism studied; row order is not kept.

Column: ECE3-14-e11293.nxml-TABLE_6-Site
Genes (9): C12orf57, C2, C3, C4A, C6, C7, C9, PLAC8, SUPT20H
